Paper: PMC3406343
Gene lists read by software from the paper's tables and supplementary files (Rummagene). Names were converted to human gene symbols, whatever the organism studied; row order is not kept.

Column: srep00539-s1.pdf-0-Group_Gene_Symbol
Caption: Supplementary InformationSupplemental Info
Genes (29): TNFRSF10D, CASP2, TNFRSF13B, TNFRSF1A, TNFSF9, TNFRSF19, TNFRSF11A, CASP12, TNFRSF10A, TNFRSF11B, TNFSF13, CASP1, TNFRSF21, TNFSF8, CASP5, CASP6, TNFSF11, TNF, CASP4, CASP10, TNFSF13B, TNFRSF17, TNFRSF12A, TNFSF15, TNFRSF10C, CASP3, TNFRSF10B, CASP8, TNFRSF13C

Column: srep00539-s1.pdf-3-Gene
Caption: Supplementary InformationSupplemental Info
Genes (39): LTBR, TNFRSF10A, C1QTNF6, TRADD, NFKB1, TRAF3, TNFRSF21, NFKB2, TNFRSF11B, TNFSF10, NKIRAS2, IKBKE, ZEB2, TMBIM4, LITAF, TRAF4, SOD2, BIRC3, NKAP, TNFAIP3, BCL2, NFKBIA, TRAF7, TMBIM6, TRAF5, NKRF, TNIP2, BIRC2, TRAF6, TNFRSF12A, ZEB1, TNFRSF1A, TWIST1, XAF1, NFKBID, XIAP, NFKBIZ, NFKBIB, NFKBIE

Column: srep00539-s1.pdf-4-Gene_Symbol; srep00539-s1.pdf-8-Gene_Symbol
Caption: Supplementary InformationSupplemental Info
Genes (42): CCDC88A, CDH1, CTNNAL1, ATCAY, CELSR1, CKS2, CEBPA, CKMT1A, ACSL4, PRR15L, CGAS, KDF1, CLDND1, CAMK4, CHN1, CD83, SPDL1, ABCA12, RBBP8NL, CLSPN, ANLN, ARL4A, CCDC82, CLDN7, ANXA1, AGPAT5, ABCC4, AP1S2, ANP32E, AGR2, WDCP, ANXA9, SAPCD2, HID1, CLDN3, PRXL2A, CLDN4, ARSJ, BIRC3, CD24, CENPW, COMMD8

Column: srep00539-s1.pdf-5-DCBLD2; srep00539-s1.pdf-9-DCBLD2
Caption: Supplementary InformationSupplemental Info
Genes (44): KRT8, IGSF9, L2HGDH, IGSF3, GRHL2, E2F7, IGF2BP3, EVPL, IFIT2, DDX60, ERBB3, PUM3, GBP1, HDAC9, STRIP2, DNER, KIF21A, HJURP, LIFR, ICA1, DNAJB4, IFI44, ECHDC1, GULP1, IKBIP, DDX60L, GALNT3, EFNA1, ELF3, DPH3, LAD1, LLGL2, FXYD3, SHTN1, CIP2A, HMGA2, CIBAR1, GCA, FABP5, LACTB, GALNT1, IMPA1, GRHL1, GNAI1

Column: srep00539-s1.pdf-6-LNX2; srep00539-s1.pdf-10-LNX2
Caption: Supplementary InformationSupplemental Info
Genes (43): MSX2, OCLN, PPARG, LYST, PNMA2, POT1, LYN, RP2, RB1CC1, MAL2, RBM47, MYBL1, MLPH, RND3, MREG, MAK16, PROM2, PDP1, LRRC1, MAP3K1, MGAT5B, PREX1, POLK, NOL8, PRSS22, OSTM1, MYB, PIK3R3, PLEKHF2, PRKCH, MPZL3, MYH14, MCAM, PKP3, PTTG1, PBK, RAB25, PMAIP1, RAD18, MARVELD2, PPM1L, PAG1, MAP7D3

Column: srep00539-s1.pdf-7-S100A14; srep00539-s1.pdf-11-S100A14
Caption: Supplementary InformationSupplemental Info
Genes (30): SOAT1, SELENBP1, TSPAN13, VAMP8, SAMD9, SUSD5, WDR19, SH3YL1, ST14, USP33, SPINT1, TBC1D30, SPINT2, SLC29A2, TTK, SYNE2, WDR47, SMC5, TOM1L1, YBX2, TTC27, TACSTD2, TSPAN15, SACS, UBLCP1, TSPAN1, SPDEF, TPD52, SCML1, NHERF1
